Paper: PMC8686113
Gene lists read by software from the paper's tables and supplementary files (Rummagene). Names were converted to human gene symbols, whatever the organism studied; row order is not kept.

Column: DataSheet_1.xlsx-S3_Table-Supplementary_Table_3_Antibodies_used_in_lymphocyte_phenotypic_analysis
Caption: participants provided written informed consent. The study included HIV+ participants ( Table 1 and **Supplementary Table 1**)  Click here for additional data file
Genes (19): CCR7, CD19, CD24, CD27, CD28, CD38, CD4, CD80, CD8A, CR2, CTLA4, CXCR3, CXCR5, FAS, FOXP3, ICOS, IL4R, MME, PDCD1
